Paper: PMC12721125 (part 87 of 164)
Source: Rummagene, which extracts columns of genes from supplementary tables. Genes are given as human symbols even where the study used another organism, and not in the table's order.

Column: peerj-13-20467-s006.xlsx-c5_go_v2023_2_Hs_symbols-Unnamed_268
Genes (648): RPL26, PLEK, DUSP16, TYMS, KLRC4, SLC6A6, TUBGCP5, CNR2, HSPB1, TSC22D1, DNMT1, PLK3, LEF1, TCF7L2, GRM5, DDX3X, SAP30, CD44, PABPN1, DMAP1, TOPBP1, PPP2R1B, ECHDC3, NSUN2, ITGB1, SYBU, PRKD2, SOD1, PARP1, ECM1, NDST2, FKBP8, DNLZ, CDHR4, DPP4, TIGAR, HMGA1, QKI, LAMP1, FER, SMG5, KLK11, INF2, CPTP, PPP1R10, CLDN4, LDLR, CNOT10, PTPRT, KCNA5, FBXW7, MGST1, HMCN1, SYK, RBM7, KIRREL1, LARP7, CFAP45, SOX12, TBCK, PHB2, HIC1, KCNS3, NKX6-1, KCNG3, NRL, TENM1, KCNV1, TIMM17B, MIF, MAP3K7, EPB41, CSF3, BMPR1A, LLGL2, ST3GAL1, DYDC1, KCNMB1, ZFAND1, PSPC1, MTDH, TERF2IP, HOXA1, MSH4, NEDD1, KMT5A, LOX, TNFRSF10B, NOS1, GAB1, COX15, LILRB1, MITF, CYBB, ETS2, FOSL2, CASK, WNT1, FKBP15, TFAP2C, MAD2L1, CDS1, KEL, TYROBP, PLA2G4A, JAGN1, PHB1, PRKN, DENND6A, SYNRG, H4C2, SNRPB, EPC2, WNK2, RXFP2, GJA1, CREBL2, FOXD4L1, SYT4, MT-ND2, SFTPB, HRH4, DERL1, FGF23, TSPY9, LRP6, SMAD1, OR2J3, IL15, SLC12A2, PASK, PATL2, DRAXIN, PIEZO2, GTF3C4, SLC51B, CPT1C, EIF4ENIF1, WASHC3, OR4L1, FBN2, PFN1, INS, HSPBP1, SNRNP70, HAVCR2, CXCL10, LILRB2, PABPC1, CFL1, TEX2, SCN8A, KCNK6, SDF4, H3-4, CCR4, ELL3, SERPINA12, NEK7, SNAP25, CSNK1D, FBXL12, SLC30A1, CNIH3, RASGEF1C, ITGA4, INO80, FN3KRP, NCAPH2, ZNF224, KCNA1, EGR2, PML, EMILIN2, CEP63, GLS, GALNT11, SH3YL1, RASAL1, NPY5R, MYO9B, MSTO1, CSNK1E, OSM, KLF9, GOT1, IRX2, LIG4, LPAR2, MC4R, UBE2V2, SIGLEC10, SRC, IQSEC1, SYVN1, SLC25A10, SMARCD1, PCP2, NTN4, SLC9A8, SH3BP4, SPDL1, SCIN, ROR2, NNAT, DNAJA1, CHMP7, STARD4, CCL19, SYNE1, PMPCB, CHD3, PTK2B, FABP5, EFEMP2, GATA6, GHRL, SRPK3, EXOSC2, KNL1, FGF1, MYL5, EXD1, PTPN11, MYH9, ZBTB7B, SLC7A5, DDR2, TREM2, FILIP1, GPHN, SIX1, ID3, DROSHA, EGF, PIF1, INHBA, SOX8, ST6GALNAC1, FGF3, NTRK2, CYP46A1, PTH1R, LRRK2, NFKB1, PFKFB1, DNASE1L2, CCT3, TARBP2, TTLL9, DCST1, MMP12, EN1, SPARCL1, IGF2BP2, CEP85, NR4A3, CHST4, CDK10, KCNA7, SDHAF2, CLP1, CHRNA6, TUBGCP4, FCRLB, CASQ2, STK3, OCRL, SLC9A1, FOXJ1, LRP5, HRNR, HCK, RIPK2, PTPRD, KIF1B, FOXL2, HSD17B3, IK, ONECUT1, MRPS18C, POSTN, KLHL24, PRNP, DNAH9, VPS13B, HDAC2, MIDN, SHMT1, VEGFB, HAND2, SLC14A2, DSG2, NDFIP1, MAP3K10, STX3, CORO1A, NAGLU, CCL24, CHMP2A, CLCF1, PCGF5, METTL16, PDCD1LG2, CXCL8, RAP2A, PIK3CG, DCANP1, PARVB, HLA-E, SLC4A11, WDR62, TALDO1, MCTP2, CX3CL1, RGS7BP, TP53, CDC20B, LPCAT4, OVOL3, SFRP2, TMEM183A, CGB7, KDM4C, MACF1, CYP2A7, CUZD1, IPO5, NUP153, SLC25A22, DRC7, GRPEL2, DRC4, TNF, GGA3, TNK2, FES, FSHB, PSKH2, SCARA3, GCNT2, CFLAR, PPP1R3E, TEKTIP1, USP15, RASGRP1, SAP30L, E2F6, HOXD9, GPX1, MESD, COQ7, CDK7, UCN, HSPA1B, CNIH2, FSHR, SMG6, IL6, PIK3R2, CEP135, CYREN, SLC1A1, MAPK8, FBXO5, SEC22B, NKX2-6, DNAH1, SERPINH1, SP1, GLI2, NIBAN2, PLCE1, CXCR2, ERO1B, DUSP10, CFAP126, POLR3F, NT5C1A, ELAVL1, TMEM198, KLHDC2, SLC45A2, RBMX, PRXL2C, CLCN5, UGT2B7, FMOD, LMAN1L, KAT2A, OR52B6, MPP7, MAPK14, PTGES3, RPL30, OR51E2, CHRNA9, LITAF, TPBG, DYRK1A, HAGH, EXOSC6, TBC1D25, HOXA9, MYF5, FLOT2, CRTC1, FOXK2, WNT16, FBXO7, NEURL1, GNAI1, NHLH2, FDXR, WDR45B, CD58, LAPTM5, FASLG, CBX4, CDK9, PTP4A3, PITX1, RAB6B, EDN1, CCNY, LMO2, GSX1, SHQ1, PPARA, F2, NPTN, FNIP2, IQGAP1, DOCK8, SMAD2, TSPAN5, MLST8, FARSA, PRKCB, DLC1, MZT1, EIF4G1, GABRE, STAT6, HACE1, DST, LOXL3, PSPH, PDPK1, TRAPPC5, WNT10B, CD3G, SLC25A19, SCN10A, NPHP3, SERPINB6, COG5, UNC13B, FCHSD1, FOXA2, GSK3B, GABPA, P2RX6, RALA, PARK7, FUS, HHEX, EMX1, YES1, DDX21, LDB3, HCLS1, SLC6A3, CLK1, CD300A, DEFB114, PTF1A, MTO1, PTPN6, STX4, CLDN6, FEZF2, CMTM2, RRM2, IL10, NFKBID, CDK12, WIPI1, CTSL, ING2, PATJ, NOD2, MARCHF6, CSF2, SLITRK1, PPP1R9B, LDHC, NEU3, LYPLA2, MTOR, MECP2, SOS1, MPND, ZP4, TOMM20L, FBF1, WNT3A, MCEE, CTSH, CHMP3, FGF19, CDC50A, EBAG9, IL2, OR4F5, ESR1, SPIN1, SPAG9, FLCN, EXTL3, GOLGA1, EIF4A2, NES, ITGAM, HSPA8, TGFBR2, IFT20, CAPN3, RASSF2, FGF2, MXD3, HSP90AA1, FGF4, FYN, PRKCD, TAF11, NEFH, KATNAL1, FDFT1, FBXO25, TAF1L, ARK2C, MYO5A, MRPL38, FASTKD4, SMARCAD1, TREX1, ZDHHC19, PSMA6, GCG, XCL1, SMAD7, GPAM, INO80C, RYR1, FAM171A1, ATP2B4, KAZALD1, IER3, CELA2A, MAP3K12, TUBGCP6, USP16, DDX11, LCK, MCM3, PC, MUL1, SERINC1, RAMP2, MGAT1, CFHR2, CTBS, SPRY3, DIAPH1, EFNB2, EPHB2, DRD1, SLC1A2, CEP164, PINX1, FFAR2, PDCD5, SIPA1, PLA2G3, FICD, SRI, IL2RA, GALNTL6, CDS2, CLN3, TRMT61A, H2BW1, GNG14, MAP3K21, HRG, SKIL, PDZK1, PTK2, HNRNPA0, CSNK2A1, RNASET2, NCR3LG1, EFNA3, NLRP6, NEBL, SERPINA2, NDUFA1, DRD2, SIX5, PPP2R5C, SLC8A2, RPL7A, KCND3, DCP2, SLC32A1, SUSD2, PNPLA2, MYO7B, VAV1, ICA1, SIRT2, CLCA4, RIN3, RASSF9, TRIM22, PTPN23, HERC6, TNXB, TGFBR1, FPR2, SYNJ2BP, HERPUD1, IL6ST, TMEM41B, CHST11, OCSTAMP, WAPL, IFNA4, EMP2, MAP6D1, MYH15, SMAD3, RGS9, NTRK1, PPP2R5D, KLRC4-KLRK1, STEAP2

Column: peerj-13-20467-s006.xlsx-c5_go_v2023_2_Hs_symbols-Unnamed_269
Genes (638): SCT, MTSS2, EME1, FOXD4L3, F2R, WNT10A, MT-ND1, ETFA, NUP155, THY1, SFRP1, TOMM22, HNRNPA1, SNCA, GPM6A, INCENP, FBN3, WNT11, SREBF1, TESK1, KCNK2, CDK5RAP3, TGFBR3, INO80D, MUSK, P4HTM, MARCHF7, NKX6-2, DENND6B, ATP5F1A, MIEF1, DDIAS, CNOT11, KDM5D, GHSR, LZTS1, FBXW5, NBDY, DAB2IP, SYK, ILDR1, CDK8, NEB, STOX1, GNG2, TSG101, MYL6, RPL39, MKKS, TBC1D26, DSTYK, MYO9A, TUBGCP5, HEXB, NOG, ZDHHC21, TMEM74, ETV1, DYNC2H1, SLC1A4, PRKCD, FSTL1, PNKP, FLOT1, TTC7A, PBK, ISG15, HDAC2, MMP28, SLC25A23, TIMM21, WDR59, TNFRSF11A, KIF1C, FGF10, SYT7, STARD5, SIRT7, EGR1, CHMP4A, PINLYP, NAGLU, MARCHF8, IFNG, CD300LF, ECPAS, ICA1L, TENT2, SEMA4D, PACSIN1, FOXC1, NPEPPS, CX3CL1, TRIM25, PTPRH, CCL25, DRG1, FKRP, CSNK1D, HBP1, KMT2D, SRC, MDM2, LEO1, NDST3, TBK1, KAT2B, TMEM64, FBXO27, HIPK1, TRIM23, VPS54, HERPUD1, CNIH3, SLC22A13, KLK12, RBMXL1, CDK13, EMX1, IL7, WWC1, CHAC1, PLCG1, PPP1R9B, KCNAB1, PKD2, PHEX, SLIRP, LOXL2, SLC15A1, USP44, CHRNB1, TRIAP1, RAP1A, METTL5, EGF, MAFB, METTL18, GOLGA2, CFAP47, NPC1, GRM6, NNMT, IL1RN, ZNF239, KLHDC3, PTPN2, LILRB4, SLC4A2, CXCR4, FOXO1, CRTC2, PRKDC, WNT5A, INSR, NECTIN2, TNFAIP1, NUBP1, UBB, TRAK1, CEBPA, ITGB3, MXI1, DRD4, PFN2, MAPK9, LPGAT1, CCNYL1, IGF2BP3, MT-ND3, MED25, CARD11, SIRPA, GABRG1, KCNT1, LUZP1, DRGX, CWH43, RIPOR2, MMRN2, GART, TBXA2R, SRD5A1, SOX13, H2BW2, IL2RG, FGF4, FGF1, HUWE1, MEF2C, CERS2, CHORDC1, ZDHHC2, RNF112, SEMA5B, EXOSC3, TIMM50, HSPB1, TARDBP, ELAVL4, RALY, NUMB, FZR1, IFT88, MRPL39, MRPS2, FZD1, CHD8, SMAD3, DRD2, ST6GALNAC2, LENEP, DZIP1, MAP10, EFNA4, SERPINA3, EIF4G1, CLDN5, RPL27, TFPT, SHANK2, SLC27A2, EYA1, NIF3L1, CORO1B, KCTD19, PCM1, CR1, FGF8, ODAD1, CLTA, DEPTOR, CRKL, SCUBE3, CFL2, SYT1, SLC12A3, IFNA5, FCHSD2, TGFBR2, PTPRC, SERPINB12, CEBPZOS, HDAC5, TUBGCP6, SPDYA, SMAD4, CASQ1, GUCA1A, CLDN7, PIP5KL1, MYO5B, CLCN2, UXT, DSG3, KLRK1, LITAFD, UBE3A, MYOC, PITX2, INO80B, PTPRS, FER, GSDMD, THAP7, CD63, EIF2B1, NT5C2, FBXL13, COX17, MAP3K3, GGNBP2, STXBP5, PCIF1, OR51F1, WASHC4, CPSF6, GSKIP, FARSB, ECE1, PSCA, MYL2, P2RY1, PROX1, CHRNA7, EZH2, COG6, PFN1, GLI3, LEFTY1, LILRB2, COL1A1, FGF6, PRDX2, STK32A, HYDIN, CCT4, KLRC4-KLRK1, RELN, SOX9, CMTM3, NDUFA10, NFKB1, EIF4A3, FBXW8, GAP43, E2F7, ECSCR, CUL3, PRNP, JAK3, RRM2B, CSPP1, NOS1AP, SMC5, MTOR, SERPINI1, KCNV2, NDFIP1, PUF60, DUSP19, OTOF, HMCN2, KNCN, CERS1, PTCH1, DNAJA1, PREPL, HSPD1, EMX2, MRE11, FNBP1, HSPA8, HSF1, SOSTDC1, PCBD1, TOLLIP, KIAA0319, LMNA, DNAJC27, NUP85, STX11, LEPR, CCAR1, CDHR5, LONP1, DNMT1, LCP2, OR2K2, CEP152, SMAD2, USP26, SLC2A1, HAGHL, PPP3CA, PDE4B, GSX2, ZFP36, RRAS, PTPRN, OR4F6, CFAP141, STAT3, SYF2, NF1, CEP19, TCP1, HSP90AA1, DDX3X, TMPRSS2, SH3BP5, CDKL1, UNC13C, SMARCC1, CYP2B6, PXN, SERINC5, CTNNB1, IL20RA, STX5, IPO7, CYP4A11, SOS1, CCR5, FFAR3, CLK2, SLITRK2, CDC37, PTK2B, SLC9A9, FFAR1, CASR, DISC1, ROCK1, MECR, RHEB, PRKCE, HOXA13, TBX21, SLC7A11, EPRS1, SPON1, CCL21, FBXO45, CHUK, SP100, FDPS, WDHD1, PIK3R1, FIS1, FMN2, SMARCD2, PDCD4, TRAPPC6A, CXCL9, GLIPR2, PIK3AP1, HLA-F, RBM8A, NEFL, SERPINA6, TRIM33, CLN8, MAP9, HHLA2, GOT1L1, FXR1, HSPB2, NRCAM, WNK3, SLC6A4, FOXO3, GPATCH3, VEGFC, SLC22A14, SNRPB2, OR4M1, LBP, PNPT1, EFHB, KCNA10, CXCL11, SNAI1, GRN, H4C3, UGT3A1, GNA11, RBM14, PTPN1, MAP3K13, CHMP2B, PCSK4, KCNA5, PLPP6, TP53BP1, PDE6D, FOLH1, RAB6C, SCGB2A1, RAB8A, LAMTOR1, MSH5, LMO3, ELSPBP1, HSD17B1, KMT5B, SLC6A9, KIRREL2, CHEK1, PAXIP1, USP17L2, IRS2, MACF1, SIX3, NIPBL, MINAR2, PPP2R2A, YES1, KCNA6, PLA2G4A, H3C1, TAMALIN, DTX1, TPK1, SCN11A, TERF2, PARVG, TSPO, LRRC8A, RB1, DRC1, FCHSD1, DNPH1, CSPG5, CNN3, RNF166, CLCN6, EPHB3, MCM4, FASLG, RAF1, KCNMB2, KCNE1, NCOR1, CXCL10, LOX, RASGRF1, DLG5, CD46, FLNA, RPS2, LATS1, MIOX, MMP9, NTRK2, SLC31A2, PAFAH1B1, RYR2, SNX18, SIX2, LPAR3, ESRP2, LRFN3, PRR5L, HSP90AB1, FCER1G, FRMD8, CYFIP1, DEFA1, MYH16, WDR89, GJC2, NEDD9, DLL1, OAS2, NFKBIZ, HSD17B6, PCBP1, EXD2, TADA3, NFKBIA, EPB41L1, IL6R, KCNK7, SIKE1, UNG, IFNB1, ONECUT1, GCGR, KCNB1, GATA2, MAP3K7, FGF9, KCNG4, PPP1R3F, PSMD10, HARS1, OR52D1, SPRY4, PAK1, DNAJA2, BMPR1B, RNF139, CSF3, CEPT1, HMGA2, SLC35D1, SFTPC, RAB11A, NPHP4, DERL2, SLC25A11, PINK1, EN2, DNAJC17, PLA2G4B, HIC2, INO80, FPGT, CPT2, LRPPRC, SMG6, CLCC1, NKX3-2, IL15RA, TMEM59, PREP, FERMT2, PTPRM, GCH1, SLC8A3, GADD45A, UCP2, CFHR5, SCN9A, PPARG, STK11, MED1, DCPS, WNT2, GDF10, HOXB1, ECSIT, MAPK1, RGS9, POLR3G, RASGRP2, SMARCA2, MTM1, CSPG4, SPG11, SLC7A13, TRMT61B, PTGDR2, NLRP9, N4BP1, UGP2, FGFR4, G6PD, TAF2, IRX3, NRARP, RAPGEF2, TEX15, MAD2L1BP, TYRO3, ITGB1, STOM, ZDHHC7, PHB2, CD6, ONECUT2, WIPI2, INPP5D, DCDC2, DPP4, ENPP3, EDN3

Column: peerj-13-20467-s006.xlsx-c5_go_v2023_2_Hs_symbols-Unnamed_270
Genes (648): RPL35, MFF, KNDC1, DRC4, HIPK2, CCL26, RXFP3, SIRT2, EIF2AK2, CERKL, DLL3, DENND1C, SMO, IRX3, TUBGCP6, SRRD, PLA2G4C, NCKAP1, TBC1D2B, LRRC26, PTPRZ1, FGD1, RBMX, PTCH1, DNM1, PTPN2, KCNH1, DDX56, FSD1, PPP1R3G, KCNE2, MRPL4, CARD9, PAF1, ETV2, OR2L13, TH, STK11, PIK3R6, EPB41L2, FOXJ1, OR52E1, USP50, SOD1, CEP19, CHMP3, RIOK1, EDN1, TNS1, SNX30, WNT2B, EME2, NPM1, HSP90AA1, SLC22A14, TRIM24, CLCN7, SPICE1, FCGR2B, MMP1, SLC26A3, CLEC7A, DYNC2I1, SNRPC, PHIP, INVS, P2RY4, HMGB2, NKAP, EXOSC5, INHBA, PMS2, H3-3A, HCFC2, WNT16, KIAA1755, CFAP144, STX6, NEIL2, MRPS21, STAT4, CHGB, RAPGEF1, TFIP11, DNTTIP1, VAPA, SLC24A2, NUDT6, PDE12, DUSP22, SHANK3, LZTS3, NOS1, LEMD2, PINX1, IKBKE, TIMM22, STRA6, SERPINB13, GATA2, F10, FGF5, NIBAN2, WNT3A, CRIPTO, GNA15, NUP160, ELF4, IDE, RHEBL1, LGALS3, KCNT2, CDC42EP2, RNF167, SCX, PRELID1, PSEN1, CSF3R, CDKL2, KCNA2, LPL, PNPLA8, LAPTM4B, CRTC3, CERT1, MYOG, COL3A1, VAV3, CX3CR1, RET, SLC8B1, VEGFD, ONECUT2, SYT1, IL7R, TOM1, CSRP1, KCNMA1, MMRN2, PARK7, FGF16, CDKN1C, EXT1, LGR5, FLOT1, VSIG1, SNAI2, MAP3K3, EMP2, DCST1, KLRD1, PALLD, UNC5B, INSIG1, HFE, IGF1R, ZEB2, RBM47, CIB1, HARBI1, GCSAM, MYOCD, ENO1, LARP1, TPR, DSCAM, PDIK1L, TRMT9B, LPIN1, MYCBP2, NKX3-1, CORO2B, FRK, SLC7A7, FES, NME2, ERCC2, SMC6, CHMP4B, ITGA2, CEND1, CYP4A22, OXSR1, CD70, FEM1A, FGF8, HLA-G, NTRK3, VPS4A, THY1, UBQLN1, DUOX2, DNAJA3, NKX2-1, TNFSF13, UMODL1, IARS1, GOT2, METTL3, OXTR, CTRL, TBKBP1, CASQ2, INSC, PLCB1, EDNRA, TCF3, INO80C, SMAD7, HES1, DRG2, FNIP1, IL6ST, HOXA3, KIF20A, CNOT2, SCNN1A, MED12, MT-ND4, GDF15, ZDHHC20, VDAC2, GPNMB, TRIM32, CXCL11, LOXL2, MTREX, UGT3A2, SMARCA1, MKRN2, GUCA1B, GATA1, SLC9B1, GSDMA, SLX9, ING4, TM7SF2, TERT, F2RL1, TMEM88, EN1, MARCHF9, PRKD1, SCGB2A2, SQSTM1, MTMR14, CYP11A1, PTEN, SLC25A1, RYR3, FXR2, NRAS, MAG, ECT2, TIAM2, HSD17B7, RPS19, SAMD14, CYP2C18, LTBR, RAMAC, CD302, GRM7, SCAP, KCNJ11, GOLGA6A, OR4M2, SP6, GLI2, TENT4A, SDCBP, DND1, NFKBIL1, CHRNA9, KDM5D, NLGN1, MET, SPARC, DSG4, SLC35D2, PTPRA, NFKB1, FRRS1, NDST4, SURF4, LDLR, PKIA, SF1, ODAD2, HSP90AB1, SRD5A2, CTDSP1, KIF18A, MFSD2A, SYK, FGF2, CELF1, NUMBL, GNG3, PRKCQ, TRAPPC6B, SH3BP5L, NECTIN2, MCM5, HYAL2, FOXF1, MYO9B, ROGDI, ZCCHC14, MLF1, NRP1, NFKBIZ, CFLAR, LRRC32, SH3YL1, E2F8, GTF2I, DGKQ, WDR18, DSG2, IL18, SYT11, TENM2, KBTBD2, SCN1A, KLHL15, SLC25A24, SOS2, NCOR1, IST1, SLC15A2, MYB, DLL4, DERL1, WWP2, IQGAP1, CCAR2, FBXW7, FTO, TNFAIP1, PHF12, CDK5, CXCR2, HDAC4, POLR2G, RPL13A, GUF1, FRMD4A, DZIP1, PFN2, GAS6, SIX4, TSLP, PGAM5, CEP20, ITGB1BP1, ID3, ETV7, KCNAB2, RAPGEF4, TGFB2, HINFP, ETFB, PCBD2, DNPEP, KLK13, CUL4A, PREPL, SMAD3, CFAP52, HSPB2, PWP1, LMNB1, CLMN, CD47, DDIT3, PEX14, MAD2L2, SRF, TCF7L2, MT-ND2, RBMY1A1, VCAN, PYCARD, DERL3, LRP5, CYTL1, SERPINE2, LMO1, CR1L, GNAI2, MRGBP, LPAR4, STK32B, FLRT1, TFAP4, SLITRK3, MEAK7, MIOS, GOLGA3, NDUFA11, TRIM39, ITGB4, CTTN, HSPA8, PKD2L1, GBA1, CLSTN1, NAV3, CTF1, INO80E, BMPR2, RECK, NEO1, IL33, KMT5C, XBP1, SPP1, H3C10, MUL1, CLK3, MAPK14, FFAR4, NBEAL2, ECM1, GAL, SMPD3, HTD2, HOXB2, PLCG2, TTC7B, SMARCA4, IFT20, ZAP70, EDEM1, EFHC1, RRAS2, SLIT1, NFKBIA, ZNF248, FASTKD2, PPP3R1, KCNE3, MYH2, DRD3, KIRREL3, SGPP1, MYO5C, STX4, CES1, CHURC1, HDAC9, HSPB6, PDE4B, ST6GALNAC4, RYR1, EFNA5, FABP6, UBB, WWOX, KDM2B, PCBP2, RASGRF2, CLDN8, GADD45A, MNDA, WNT10B, LZTFL1, NSG1, SOX18, OR4K1, SLC25A12, LZTS2, CXCL12, EP400, RC3H1, MDFI, LCK, UNC5C, PDE4D, MDK, RAB6D, TWSG1, MAP1A, PLA2G4F, SLC12A4, ATP5F1B, SMG7, MYL6B, PIK3R2, TAOK1, SERPINA4, SNX9, ILDR2, IL31RA, CDK9, TTPA, CFI, CD68, FCHSD2, PDE3A, PXDN, MSX1, PPP3CA, HNRNPA1L2, SLC7A8, FCER2, PTPRN2, COG7, CCR6, CIT, NF2, SERPINI2, EDA, RPS26, CLCN1, ENPP4, MAPK1, SPC24, FFAR2, GSTP1, PTPN22, CREB1, GPR158, NLRX1, GGT1, SLC35B2, CYBB, DUSP10, CNR1, OVOL2, LONP1, PPP3CB, LOXL1, LHCGR, TOMM34, NOS3, S100A11, KCNMB3, MFN1, FMR1, NR4A2, HTRA2, SFRP2, RHEB, CCT5, SMARCD3, FBXL14, KCNA7, PRUNE1, GABRG2, MARK4, ONECUT1, PPP2CA, FGF19, NEBL, SOX4, PURA, EYA2, CHL1, TAF1, PBK, NODAL, FKBP1A, WIPI1, MIEF2, TMEM9, FOXD4L4, DEFA1B, PRKCI, TP53, MAP3K4, COLEC12, H4C4, STX17, OR51F2, MNS1, GCK, POLR3H, PEF1, NDC1, SFTPD, IFI27, EIF2B2, EPHB4, WASHC5, NT5E, RAD17, CHEK2, IFRD1, NQO2, MAPK10, PTPN6, SCTR, TBC1D5, LMCD1, TPMT, HDAC3, FOXP3, TAF3, TMEM108, SLC8A1, RNF14, GNPAT, CHRNB2, DRD5, ITSN2, FBXO3, FZD10, TMPRSS4, SLC7A1, DIS3L2, TBC1D20, PACSIN2, DIXDC1, FMN2, PIK3R1, CLTC, ISL1, FGFR4, FBLIM1, EIF4G2, FLT1, PTH1R, HLA-A, CPTP, FLCN, CCN1, PTPN23, SLC34A1, CMTM5, DACT1, DCTN1, TNFSF11, SNX5, RAPGEF6, IFNA6, TGFBR3L, CRLF1, PPP1R16B, COX4I1, PYHIN1, HNRNPM, FGFR2, ZFP36L1, CDK14, CATSPER1, LAMA1

Column: peerj-13-20467-s006.xlsx-c5_go_v2023_2_Hs_symbols-Unnamed_271
Genes (633): IFT74, HSD3B7, INHBA, GOLGA6B, FLRT3, PPARA, MEF2A, FER, CUL3, MITF, MR1, LAMA2, SPC25, SNRPD1, DGKZ, GPR179, SPO11, RPL35A, PRKCQ, P2RX4, WIZ, TRIM34, FZD2, KIDINS220, STK3, FASTKD3, P2RX1, DDX60, IARS2, LARGE1, TNS2, USH2A, CDKN1A, CCL3, FRMD5, TBC1D3, PEX14, PTPN6, MICAL1, SPP2, SGPL1, RGS14, MAP3K5, UBE2B, HESX1, LDLRAD3, DLG1, DSP, IL1A, STK32C, SCIMP, HDDC2, PDGFRB, EXOSC7, DLL4, RAPSN, CXCL9, LIFR, KLF9, PLXNA1, FNIP1, CRAT, DNHD1, SLC15A3, ITGB6, EXT2, HDAC4, SEMA6A, LSM1, LHFPL5, WDFY1, ONECUT2, SLC24A4, IFNA7, FMO1, EFHC2, UBE3A, WIPI2, GLI3, LATS1, SORL1, CDC42SE1, VCAM1, CHFR, NET1, YWHAE, DSCAML1, PKN1, HOXA5, EDAR, SLC7A9, RIOK2, CDK5R1, NPPA, GATA4, ONECUT3, STAC3, LGALS9, ZNF25, CATSPER2, ETFDH, TTC8, MYOCD, GNAI2, GPR18, LRP11, IRAK1, SF3B3, MAP1B, TWF1, MYC, RAB11B, OR2L2, LOC102724560, RNF144A, ODAD3, MYO6, F11R, CTIF, SEMA3A, VSTM4, PTPRC, DNM1L, KREMEN1, CMTM7, FGF17, LMNB2, OR52E2, MTMR3, SMO, EHBP1, EML1, SVIP, USP15, FBXL15, TOPORS, FCGR1A, HPSE, SNU13, COLEC10, CLK4, SLC2A4, TOMM7, CLN5, WWTR1, LRRK2, CFLAR, FYN, MYL9, NFKBIZ, SOCS1, RAD21, SGIP1, PDCD6IP, SERPINA5, DPF1, PTK2B, TNFSF4, PROC, FSCB, SYT2, RPS19, METTL5, FABP7, INTS13, NOC2L, MIS18A, TYMS, PPP5C, DOHH, SIPA1, KCNH2, GHSR, STX12, MEFV, SLA2, TIMELESS, SASS6, LRRC17, SMARCA4, FNBP1, CCT6A, GABRG3, RAMACL, CFAP54, PAFAH1B1, SNAP23, TPCN2, FURIN, NLRP3, PXK, NOL3, LY6D, CITED2, NFKB2, RAB21, RAC1, LNPEP, GCLC, MRPL40, FGF6, VPS13A, SLC7A5, PTH2R, TIFAB, DEUP1, DEFA3, PLA2G5, NR0B2, MT-ND4, H3-3B, ETV4, PELI1, TRIM25, NEK2, IFI6, MSX2, INHA, GRP, MAPK3, CNOT3, UBXN1, CFAP157, CLCNKA, CXCL12, THBS1, PSG9, COG8, IQGAP1, SLC12A5, LYN, ATP5F1C, CEP192, TNF, TEK, STAT5B, COTL1, CTSA, HGS, CHN1, STX7, PSENEN, PCSK5, MYH3, SFN, REG3G, GBF1, RBMX2, NAB1, SMARCB1, ZNF106, PPP2R1A, CSRP2, FEM1B, PLEK, F2RL2, SPRED1, MYOT, RANBP2, SLC9A1, DDIT4, SLAMF8, PPP3CC, TSC2, PALS1, GOLGA4, CRTAP, EPB41L3, MACF1, FGD2, MAS1, KCNJ11, MRPS22, TAF9, KIF5B, NCKAP1L, PIK3R6, PNP, NDC80, RASGRP1, SNW1, HSPBP1, NLRP5, TPI1, HOXB3, GDF2, PTPN18, TRIM71, SLC35D2, TFRC, G6PD, MYO1C, KLHL17, VTN, IL15RA, TOGARAM1, CLC, NOG, CCL19, SCFD1, SNCA, CYFIP1, KLK14, ENY2, IKBKG, MED12, CEP89, CRX, KCNAB1, MT-ND4L, FGF2, LRRC38, PHF6, GBX2, FNIP2, COX4I2, CERT1, ID2, DNAJA4, HEMK2, CD320, SCT, HNF1A, VPS4B, NUP153, CFTR, POLR3K, EIF2AK3, DGAT1, ST8SIA1, PAX6, COMMD1, PDE5A, DSCC1, SKI, CARTPT, NSG2, PCLAF, NMB, SCN10A, CNR2, OR4M2B, IPO7, ZNFX1, GTF2H1, SOX4, DUS3L, PCK1, WNT2, FER1L5, HUWE1, KCNMB4, TRAPPC12, PLCB1, MMP10, PKIA, IFIH1, WNT11, RAB7A, PRKG1, EIF4G3, PSEN2, TGFBR1, NRARP, PNPT1, UBASH3B, FTH1, TAOK2, TAF4, SPI1, GPBAR1, SNAI2, ITGA2, KCNU1, TMEM278, PKIB, FKBP1B, NEUROD1, CASR, LPAR5, CLTRN, FIBIN, PIK3R3, CDKL3, OR4K13, TRPC5, SNAPIN, MTMR2, CHRNB3, TENT4B, EIF2AK2, CYP11B1, TGFB1, VAPB, MCM6, DDA1, CCR7, SOX21, EEF2K, ZCCHC2, ERCC2, HNRNPA1L3, NOS2, ITGB2, E4F1, KIAA0319, CLDND1, PRKCD, TNFSF15, FOXH1, CHST11, MARVELD3, PYGO2, SCNN1B, TLR1, CREB3, KIT, SLC25A25, EVL, GSDMB, JARID2, SRC, MED1, INO80D, RSL1D1, WDR1, OR51G1, NDUFA12, ICMT, GALR2, RHOA, KCNA3, CETN1, TOMM40, RADX, TF, PIN1, EN2, EP300, CLCN2, FFAR3, FFAR2, UGT8, NRP2, SMDT1, SPARCL1, KIF20B, HIF1A, GTF2IRD1, NUF2, MAGED1, FBXW8, HIPK3, MAP3K4, CUL7, RNF168, DUSP3, TMC6, CEP250, HMGCS2, INSIG1, PLA2G4D, RYR2, SLC26A6, UNCX, DDHD2, HIPK2, NUDT10, GBGT1, LOXL2, MAPK15, CYP4B1, BMS1, SLC25A13, DAD1, KLRK1, SYT10, IGF1, IL9R, MYB, SREBF1, SMAD4, RAPGEF2, TRAPPC8, CDK15, NKX2-5, FOXN1, DUSP22, HSPA8, E2F7, MN1, WNT3A, RTN4, LPIN1, EDN1, SLC36A1, KCNE3, KCNMB1, GDF3, PARM1, WNT5A, PTEN, CHRNB1, KDM3A, DAGLA, EYA3, NUP188, CLSTN2, H3C11, FBXO31, GATA1, SYBU, PTPRJ, TFAP4, SGPP2, XCL1, HDAC6, SMARCE1, ISL1, IL7, TICAM1, IL4, ITGA1, NRP1, GUCA1C, MIEN1, STAT6, PIK3C2A, CSNK1D, HLA-DMA, EDEM2, SCN1B, SNX32, SELENON, G0S2, PDK3, FHIT, MCL1, OBSL1, TIAM1, SMAD7, ZBTB1, KCNAB3, ELOB, CTF1, TESK1, CXCR4, CR2, CHMP4A, DYNC2I2, CXCL10, RBMY1B, SIK1, IL33, NLGN2, EPHB6, GNG4, MAEA, H4C5, FMR1, TIMM23, FOXD4L5, MMP12, ITGA2B, CD48, DMTN, PTGER4, HSPB1, SMCHD1, HFE, ECT2, FGR, RNF10, PCNP, EIF2B3, CFL1, NECAB1, FHL2, ERCC3, FGG, SHISA6, ZDHHC21, CIB1, RC3H2, PHLDA1, PACSIN2, USP53, GCNA, TSR3, TBX21, DTX1, DERL2, MAPK8, CDKN2AIP, PWP2, HADHA, MGLL, RGCC, LOXL3, NOTCH2, SH3GL2, CLIC2, TTBK1, CELF4, IDO1, PRICKLE1, RPH3A, SLC38A2, S100A12, CYP2C19, PYCARD, PRKCA, NCAPG2, LGALS1, EFNB1, PLCH1, NEO1, MOAP1, SMS, CD74, LMNA, SPINK5, FNBP1L, PSEN1, MRNIP, STX19, NKG7, PBRM1, GPD1, PID1, FGF9, PRDM16, ITGB3BP

Column: peerj-13-20467-s006.xlsx-c5_go_v2023_2_Hs_symbols-Unnamed_272
Genes (641): NME4, PCID2, PIK3C2A, CLIC5, RHOA, IL10, SLC15A4, VPS54, CLCF1, LGR4, ITGA10, NUDT11, FEN1, MAPK9, CHRNB4, CSRP3, SLC27A1, TMEM9, INIP, CFP, CYP2C8, SOCS1, TMED2, CHMP4B, KCNB1, WNT16, MMP11, TRAF2, KCNN1, GATA2, MAX, SLC39A12, EEF1A1, KLRC4-KLRK1, MEIOB, SPRED2, MUL1, PLOD2, HJV, CCT6B, INO80E, KCNE4, NXN, CDK4, MRPS23, SCNN1D, NLGN3, CD55, LSM10, NEK6, PDCD6IP, IDH1, EHD1, ENC1, SNX12, DEFA4, ERCC8, USP9X, TNKS, ORAI1, ZNF592, NAIF1, PRL, VAMP2, TIFAB, RASA3, TWF2, CEMIP, HDAC9, FIG4, TYW3, HDDC3, PLCD4, FOSL1, SNAP25, IL1RAPL1, IFT20, ELOC, LRRK2, G6PC1, KCNN2, CDK16, HNRNPD, MBOAT1, MFSD2A, LBH, PDGFA, ERCC3, TWSG1, PLEKHG2, PDPN, PDGFRB, KCNQ1, ZNF263, F11R, NDE1, SIRT1, SERP1, NUP214, STK38, NPSR1, QRFPR, IRAK3, P3H1, FKBP10, CERT1, TENM1, NFATC1, GOLGA6C, IHH, INSIG2, RDX, SRL, MAP1LC3A, SOD1, CLU, LHX1, SLC25A26, NEUROD2, ATP5F1D, MAPK3, CHRNA10, GTPBP4, MERTK, DHX34, RNF169, MEF2C, EIF2B4, GUCA2A, CMTM8, DNMT3A, SRC, DDIT4L, CASP3, CYB561, LRRK1, TCF7, NRP2, EPG5, DYNC2LI1, GPER1, DYRK1A, NEB, PTPRM, MYF5, P2RX4, HIPK2, LGALS9, RAB11FIP5, NFKBID, HDAC5, FHL2, FSTL3, LY9, MLYCD, NLRP3, NINJ1, ENDOG, HOXA7, SPDL1, MT-ND5, SLC9A8, PTK2, CFAP161, CKS1B, LTA4H, CDKN2B, SST, LPAR6, FKBP1B, GNG5, ZBTB1, FAM3D, PKIB, DTX1, SMC1A, PTK2B, NRXN1, FN1, CNTF, SFRP1, KCNA4, FMO2, PSRC1, MME, SYNE1, GDI2, TMC8, FRY, PRKCZ, CD81, TMEM53, PLEKHN1, RHOB, KIF14, ZBTB16, PROZ, DTNBP1, FGF7, CXCL12, INHBA, INAVA, SYT9, XIAP, SCN2B, RASGRP2, GAS6, DSPP, CSNK1E, RGS7BP, GORASP1, HIPK4, SRGAP2, CIAPIN1, SEMA3B, FNTA, CCPG1, MTBP, DUSP6, WRN, HLA-DMB, LRRC32, KAT2A, WAPL, CYP11B2, EIF2AK4, UMPS, PEX26, RTN4, NOD2, KLHL24, DLGAP5, MRPL41, CLCNKB, P2RY12, RBMY1D, MAP3K20, EPOR, HTR1A, POLRMT, NDFIP1, PARP1, FBXL16, LAMB1, PRKAA1, PJA2, FLVCR1, ZDHHC22, PRMT3, LAG3, RIOK3, IQCB1, SMURF1, IFNA8, FXYD1, HEYL, NOS1, PELI1, STX1A, DAGLB, FOXA1, WHAMM, H3-4, CLN5, IFT54, DDB1, HIVEP1, CHRNB2, RAB7B, TRIM26, NPAS2, RELN, PLCH2, UBR2, EFNA5, EOMES, KCNJ10, XRCC1, ITGB3, FZD1, EML3, PAK1, LMO4, TRPV2, FCGR2B, PPP3R1, PRKN, SMO, MAP3K5, TTK, RPH3AL, RELA, MUSK, SLMAP, PRKCB, GATA6, TRIM38, RIDA, SMAD5, XPC, TBC1D30, CXCL9, SPIRE1, MYBL1, SYT4, FNBP1L, RBMXL1, MSH2, RPL5, GSDMC, LEMD2, GNAQ, FZD3, TAOK3, TAF9B, GLIS2, DDX60L, MCM7, HNF1B, LIME1, RAPGEF2, CORO1A, PARN, MORC2, CEP290, CDK6, H3C12, STK4, AFG2A, NAV3, KIR2DL4, UMODL1, ETHE1, CLCN3, MGST3, KLK15, CDKN1B, SMARCC1, INTU, SLC7A7, ITPA, KCNN4, SYCN, SRR, NKX2-6, CSDE1, IFRD2, PTPRC, GEN1, TIMM23B, CTNNB1, HPSE2, IER3, SCN11A, SPIDR, LRRC52, SLC9B2, TRAF1, GOLGA5, TLR2, CATSPER3, EIF4E2, SOCS2, WHRN, CATSPER1, SUV39H1, GAL, SLC25A16, TFRC, CPLANE2, SH3RF1, OCSTAMP, DNAJB1, LRPPRC, SYTL4, PPT1, GDF10, LEP, TAF4B, MYO9A, CUX1, PLA2G3, PPP2R3C, KHDRBS1, GLIPR2, EPB41L4A, ITGA1, SMARCB1, RBBP6, MYLK, GTF2IRD2, CTSB, UBE2E2, DGAT2, SLC6A1, CFTR, WNT2B, TNFRSF14, PKIG, SEC14L1, NCSTN, EIF6, DUSP10, GPRC5B, GDNF, ODAD4, KCNAB2, F2R, HYAL2, PIK3R4, SLC39A8, CFAP58, LGALS2, FGF10, CETN2, NTRK1, RAC2, GJA1, EPC1, PTPRR, SHH, CD80, MYH4, TFR2, NDUFA13, SNX4, CLN3, VPS13B, CCR8, COX5A, PTPRK, JAKMIP1, KIF13B, CNOT4, FLCN, TPT1, PHLDA2, SIRPA, XCL2, CTHRC1, CYB5D2, ID3, TP53, MLH1, RNF144B, TRAPPC9, SOX9, UNC119, DGKH, NOSTRIN, IL1B, RAB10, FFAR4, PCNA, EYA4, CGAS, OR4K14, CYP1B1, L1CAM, YWHAH, CHMP4C, MYO7A, CIMAP3, S100A12, ULK1, MAK, MAP3K6, EXOSC8, SH3GL2, MMD, CREB3L1, OR4N2, S100A14, RNF112, EDEM3, WNT3A, FGFR4, IL6R, MNAT1, CCL3L1, SLC12A6, CUL7, HNRNPA2B1, COPA, TOM1L1, DDIT3, CD19, STX8, NOTCH1, CCL2, KLHL2, ZFYVE1, HSPD1, PTK6, GRIA1, STX4, NUPR1, ITPK1, SCTR, SCN2A, PTGIS, FOXD4L6, NOTCH4, LTA, PIK3CA, OR51G2, IL7R, RIC1, CEP20, PDPK1, KCNH3, MMP26, RAD50, E2F8, BMX, MYOZ1, THBS1, G6PD, IK, FOXO3, MKKS, MAP2, TENT5A, FEM1C, H4C6, RAB18, FAU, SGSM3, METTL8, SNRPD2, NR1H2, ST8SIA2, HLX, RAC3, USP6NL, DUSP3, CYP4F11, FGF18, DSTYK, EDN1, NECAB2, NCKAP1L, NUP205, CLSTN3, CDKL4, RD3, HTR1B, VASH2, EIF3A, SPHK2, NMBR, PTGES3, GRPR, FPR1, DHX9, NAB2, PAFAH1B1, OR52E4, ETV5, LPIN2, UBXN2A, OSR2, SHISA7, IL34, EXOC4, SLC36A2, RAB11FIP1, DLX5, RAMAC, STAG1, PLA2G4E, PCK2, FLT1, GDF3, WNT5A, PENK, TGFB1, EFNB2, SCAND3, GCLM, HADHB, HES1, FERMT2, TMUB1, PDILT, CNOT12, NF1, OR2L3, DPEP1, DPF2, CREB3, FYN, ZG16, KCNV1, CD36, TOMM40L, MAG, SPINK5, PPARGC1A, ITGA3, MLST8, TNS3, KIF21A, EAPP, CRY1, DCAKD, SLC25A15, MAD1L1, NKX3-1, SERPINA6, DNAI3, FABP9, S100A7, SNCA, LOXL3, CLN8, SLC38A3, ILK, MTMR4, PRELID1, GCDH, CHMP1A, PLXNA3, FGFBP1, FGD3, WBP2NL, FGL1, SLC5A6, SMG5, IKZF1, CREB3L4, TKFC, DLG2, FBXO32, MAGI2, RYR3, S100A8, SLC26A3, CIB2, HOXB4, EEPD1

Column: peerj-13-20467-s006.xlsx-c5_go_v2023_2_Hs_symbols-Unnamed_273
Genes (637): SLC7A8, USP17L2, SLC6A4, HLA-DOA, GLMP, NOG, DUSP12, BRAF, RAB14, DDI1, RBMXL2, SP3, HES5, CDK5R1, DLGAP5, RPL7, SEMA3C, FES, PDIA3, SPTBN1, IGF2BP1, MYOC, TENM2, DVL1, CORO1B, FNIP1, RAB11FIP2, SCN2B, MBOAT2, PTGER4, PRKAA2, ERCC6, DMRT1, LTBP3, SOCS5, TOMM5, WNT2, CEP350, MREG, MCM8, RGS9, CTSC, SNRPD3, PCNA, CHUK, CDKN2D, ITGA5, EAF2, PIK3CA, FGD4, MT-ND6, ZDHHC23, KCNQ1, PAK2, F2RL1, DPF3, CDKN2A, TAF5, NUPR2, DUSP7, MID1IP1, IL10RA, GADD45G, CIDEA, CXCL9, SCN1A, TRAK1, GAK, ITGA11, IL7, GRIA2, PNLDC1, CHRND, DIPK2A, EPOR, SULF1, OR4K15, NECAB3, STAG2, JAM3, RIPK3, KLHL22, CCR9, MIOS, USP9Y, TRIM27, CLN3, HTR1B, RFTN1, LYL1, EZH2, PCSK9, EARS2, HOXB5, THY1, SLC12A6, CLDN18, LILRA2, PCK1, CLSPN, OR4N4, MAPRE1, SHISA8, DNM2, MTFP1, VAV3, PRKD1, SYNGR1, CATSPER2, DGAT2L6, NR4A3, TRIM39, SMAD6, GTF2IRD2B, CFAP65, CDON, IKBKB, PURA, NDUFA2, GAP43, SFMBT1, RANGAP1, CNOT6, ULK2, CRLS1, CCL3L3, EDN2, TEPSIN, SLC25A16, GFY, SMURF1, VCPKMT, WNT9A, SIRT1, HAX1, RPL12, DEFA1, VPS41, PHKA1, EXT1, EDN1, IRGM, MYH6, SLC7A11, CKS2, NKG7, PRDM11, EEF2, FGF13, PDE12, SNX5, CD81, NMI, ITGB1BP1, PLCXD2, FTHL17, SLC27A2, FGL2, FMO4, CD47, GSDMD, ENY2, HEG1, SOFU1, FLCN, EIF2B5, LGMN, CDC37, TPD52L1, SUV39H2, EML4, CTSD, NDEL1, RAB8A, LRRC55, GOLGA4, LTA4H, CASQ1, FGA, DNMT3L, KCNN4, CDKL5, FCGR3A, FSCB, IKZF4, MRPS24, PPP4C, FGF10, RNF180, STAT5B, PACSIN1, YARS1, TPTE, RIPK1, FZD4, PPP3CA, SH2B1, SERPINA7, SNX3, SYNPO2L, WNT3, SPEF1, RDH10, PBLD, PLA2G4F, FZD10, RIC8A, EFNB3, MMP12, RASGRP3, LAMB2, GPSM3, CD58, CREB3L2, SLC9C1, HAND2, WNT11, RET, ICE1, HOXB13, ST8SIA3, HNF4A, PEX3, FIGNL1, PEX10, CNTF, HNRNPA3, WRNIP1, SMC3, GHITM, SFRP1, NEBL, TIPARP, FGFR2, ZNF266, SLC26A6, TMEM109, PF4, IFI16, FOXJ1, METTL3, LOXL4, SDHD, KCNA5, MEX3D, MDK, XRCC5, NFATC2, IRF4, SNX19, YAF2, TGM2, MAD2L2, EFNB1, SLC30A5, NOTCH2, LTN1, CCT7, TNKS2, PLCE1, MMP28, GBX2, DGKQ, NRXN2, LRRK2, MYLK2, PTPN1, EPB41L4B, KCNE5, H3C13, RBFOX1, NCOA6, CCR2, IDH1, CYBB, SMG6, RHOBTB1, HSP90AB1, SMCR8, TNKS, SLIT2, FRK, FBXO4, GNG5B, LAMP1, CHMP5, PTPRO, SIRT6, PFN4, DIAPH1, SPINK5, CGAS, EFNB2, PALLD, CSTPP1, OTX1, STX1B, AFG2B, DYNLL1, MEGF8, MYCBP2, FOXE1, TCIRG1, SLN, TLR6, GIT1, SLC12A7, DCST1, MPHOSPH8, NMUR2, KASH5, STXBP1, FOLR1, KLRK1, CFAP20, CLDN16, CRY2, CCL21, RNASE2, UBE2C, VEGFA, S100A9, SNX10, IQGAP1, CHADL, KIR3DL1, NOD2, ITGB7, TARDBP, MYF6, MYO7B, LPIN3, KIF26A, SMARCC2, NPC1, CSF3, F8, SOCS3, HHEX, EPHA4, S100A8, TIMM29, MELK, FKBP14, SAR1A, FOXP1, SSTR2, RAG2, NOSIP, H4C8, INHBA, RNF170, FECH, PKN1, COX5B, CDK17, EXOSC9, CYP2C9, GJA10, ZFYVE16, TARS1, DNAJB4, PKIG, HPX, CLOCK, SRGAP3, KIF1A, MME, TELO2, IFRD1, RBM10, NDRG2, NUPR1, POP1, ZBTB7B, ERN1, LHX2, FGF19, WDR47, HSPE1, GFAP, FGF8, S100A16, FIG4, PLK1, ZG16B, NTSR1, CTNNA1, P2RX7, HMOX1, ENG, FKBP4, RALA, MSH3, VSTM2L, PRKRA, CYP1B1, KRIT1, DEFA5, WNT4, NPR2, ILDR2, LTB4R, FNDC4, IL33R, CPLX1, SGTA, KCNH4, PLXNA4, SLIRP, CLCN4, VAMP3, KIF21B, HEATR5B, THOC1, TRAF3, MYC, RYR1, HJV, SMAD3, DDRGK1, RER1, STK38L, CYB561A3, SPRED3, PRLR, SLC15A5, GOLGA6D, INO80, NPAT, MMP1, GCNT1, PADI2, PLOD3, RAB3GAP1, TGFB2, FUT1, NGEF, TMIE, SFRP2, EIF6, FBXL17, NFKBIZ, DUSP22, MDFI, MAP1LC3B, SELE, KCNB2, EP300, PROX1, LCOR, DLX6, UFL1, XRN2, HMCES, CREB3L1, MBLAC1, GDF7, GUCA2B, NBR1, HPCA, TRIP11, FOXI1, PTPN2, RAD51B, DCK, SCNN1G, INHBB, KCNAB3, GATA3, RBMY1E, CD36, MYD88, FMN1, CYP4F12, HECW1, WNT10B, PRSS1, MTMR8, CHRNB3, SPIRE2, MAPKAPK2, SYK, HDHD2, PDC, KCNV2, CIB1, CUX2, RAMACL, NEUROD4, PDZK1, CFAP410, TP53INP1, SLC39A4, MMS19, RASSF10, DGCR2, LMTK2, MOS, FAP, TMPRSS6, SRPX2, SIAH2, CATSPER4, CUX1, GDF5, CTDP1, TRAPPC4, NLK, IGF1, CGA, IL36B, NUDT14, HTR2A, GADD45A, LST1, CHMP1B, SCN3B, ITGA4, WDR19, OTC, WRAP73, ODF2, EBI3, NUP58, TENT5B, OR52E5, RAMP1, ERBB2, MPST, S100A14, SMARCD3, SH3KBP1, XBP1, TGFBR1, SLC36A3, FBXO33, OLIG2, ELAPOR1, PRKAG2, KHK, TLR2, FCGR3B, RUVBL1, LGALS9, MYOZ2, CNTN1, TSG101, STC2, EMILIN1, CLRN1, KIF18A, TTN, IFNB1, INPP5F, CEPT1, MT3, GOLGA7, EHD2, EFCAB7, INTU, PPARGC1B, SLC25A3, WNK3, NPHS1, MAP1A, JAK2, LTB, CLTA, IRF1, NTRK2, KLK2, IDH2, GGN, ATP5F1E, TSPO, TONSL, CXCR4, NUP210, DUSP10, MAP3K7, GPC1, PHLDA3, FLNA, CEP250, DYSF, FXYD2, TBC1D3B, HM13, NBL1, NR1H4, LSM11, NLN, KCNJ8, IRF2BP1, TNFRSF4, PRKCD, PYCARD, SPO11, KCNN2, USP26, RAB11A, SOD2, H3-5, LETM1, NEK7, PDZD7, PPP2CA, PIKFYVE, COPB1, OPRM1, UTF1, GNB1, CLXN, CYP26B1, SYT7, MRPL42, TGFB1, ETV6, KCNJ2, TRAF2, MEIS1, DNAJA4, PIK3CB, PTPA, GPNMB, OR2L5, SNUPN, GPI, UPP1, ZP3, LOX, MAP3K13, PLA2G5, ENDOD1, NANOS1, FGF23
